Gene lists read by software from the paper's tables and supplementary files (Rummagene). Names were converted to human gene symbols, whatever the organism studied; row order is not kept.

Genes (14): PIGQ, PIGN, ST3GAL3, PIGA, ALG1, MPDU1, PIGW, ST3GAL5, DOLK, SLC35A2, DPM1, ALG3, DPAGT1, ALG13
Column: v1.xml-Table_2-Unnamed_0

Paper: PMC4809143
